Gene lists read by software from the paper's tables and supplementary files (Rummagene). Names were converted to human gene symbols, whatever the organism studied; row order is not kept.

Genes (16): AADAC, ACOT13, ATP5PB, CAT, CMBL, HAO1, HIBADH, IPO8, LRPPRC, PON1, PSMA2, RPL41, S100A12, S100A9, SDHB, TDO2
Column: 41398_2019_666_MOESM5_ESM.xlsx-Tabelle1-Supplementary_Table_2_Primer_sequences_used_for_qRT-PCR
Caption: TRIzol Reagent (Thermo Fisher Scientific, Waltham, MA, USA) and a subsequent high-salt precipitation using 1.**2**  Supplementary Table 2

Paper: PMC6901567
